Gene lists read by software from the paper's tables and supplementary files (Rummagene). Names were converted to human gene symbols, whatever the organism studied; row order is not kept.

Genes (23): GDF2, KLF2, AQP1, PDGFD, TET2, BMPR1A, SOX17, SMAD1, NOTCH3, CAV1, BMP10, TOPBP1, KCNK3, BMPR1B, SMAD4, KDR, BMPR2, GGCX, KLK1, ATP13A3, SMAD9, ABCC8, FBLN2
Column: v319.xml-Table_1-Gene

Paper: PMC10766870
